Paper: PMC7048953
Source: Rummagene, which extracts columns of genes from supplementary tables. Genes are given as human symbols even where the study used another organism, and not in the table's order.

Column: ccid-13-197.nxml--Gene
Caption: neither biguanide significantly increased SREBF1 expression beyond the level induced by the LXR agonist (**Table 2**)  Gene Expression Changes in Primary Sebocytes After 48 hrsUntSREBF1ACSS2FASNSCDHMGCRSQLEACLYACACAELOVL6KRT7MUC1
Genes (11): HMGCR, ACLY, SREBF1, KRT7, ACACA, ELOVL6, MUC1, FASN, ACSS2, SQLE, SCD
